Source: Rummagene, which extracts columns of genes from supplementary tables. Genes are given as human symbols even where the study used another organism, and not in the table's order.

Genes (596): CFAP251, DYNC2I2, FASTKD4, GFUS, LHFPL7, SAXO5, SPMAP2, SRRM3, SRSF1, SRSF12, SRSF4, SRSF6, SRSF7, SRXN1, SS18L2, SSU72, SSUH2, SSX1, SSX5, ST18, ST3GAL1, ST3GAL4, ST3GAL5, ST3GAL6, ST6GALNAC2, ST6GALNAC4, ST8SIA1, ST8SIA2, ST8SIA4, ST8SIA5, STAB1, STAC, STAG3, STAP1, STARD3, STAT1, STAT3, STAT4, STAT5A, STAT5B, STC2, STEAP1, STEAP4, STIL, STIM1, STK31, STK32A, STMN1, STON2, STPG2, STPG3, STPG4, STRA6, STRA8, STX10, STX16, STX18, STX1A, STX4, STXBP6, SUB1, SULF1, SULT1C2, SULT1C4, SULT4A1, SUSD3, SUV39H1, SV2C, SVEP1, SVOPL, SYCE1, SYCE1L, SYCE2, SYCE3, SYCP2, SYCP2L, SYN3, SYNE4, SYNGR3, SYNJ1, SYT10, SYT15, SYT17, SYT2, SYT5, SYT8, SYTL5, TAC3, TAC4, TACC3, TACSTD2, TAF15, TAF2, TAF4, TAF4B, TAF7L, TAFA2, TAFA3, TAGAP, TAGLN, TAGLN3, TAL1, TANGO2, TAP1, TAPBP, TARDBP, TAS1R1, TAS2R38, TASOR2, TBC1D1, TBC1D14, TBC1D24, TBC1D26, TBC1D3, TBC1D31, TBC1D3B, TBC1D3C, TBC1D3H, TBC1D4, TBC1D5, TBC1D9, TBCB, TBCC, TBCD, TBX2, TBX21, TBX6, TBXA2R, TBXAS1, TBXT, TCF15, TCF19, TCF7, TCL1A, TCL1B, TCP11, TCTN2, TCTN3, TDRD1, TDRD5, TDRD6, TEAD2, TEC, TECPR2, TEDC1, TEDC2, TEK, TEKT2, TEKT5, TENM1, TEP1, TERT, TESC, TESMIN, TEX14, TEX19, TEX264, TEX38, TFAP2B, TFAP2E, TFCP2L1, TFDP3, TFEC, TFF1, TFF2, TFPI, TFPT, TFRC, TGFBR2, TGIF1, TGIF2LX, TGM2, TGM3, TGM5, THADA, THBD, THBS1, THBS2, THBS4, THEM6, THEMIS, THEMIS2, THOC6, THSD7B, THUMPD1, THUMPD2, THY1, TICRR, TIE1, TIGD3, TIGD5, TIGIT, TIMD4, TIMELESS, TIMM13, TIMM50, TIMM8A, TINAGL1, TIPARP, TIPIN, TK1, TKTL1, TLCD1, TLE3, TLE5, TLL2, TLR1, TLR10, TLR2, TLR7, TLR8, TLR9, TLX3, TM4SF18, TM4SF19, TM4SF4, TM6SF1, TM9SF4, TMBIM6, TMC6, TMED2, TMEFF2, TMEM101, TMEM116, TMEM119, TMEM129, TMEM132A, TMEM140, TMEM145, TMEM150C, TMEM156, TMEM160, TMEM161B, TMEM178A, TMEM198, TMEM205, TMEM213, TMEM222, TMEM223, TMEM255A, TMEM255B, TMEM259, TMEM270, TMEM31, TMEM33, TMEM38A, TMEM63C, TMEM65, TMEM74, TMEM81, TMEM8B, TMEM9, TMEM97, TMIE, TMPRSS3, TMPRSS9, TMSB15A, TNFAIP1, TNFAIP2, TNFAIP3, TNFAIP6, TNFRSF10C, TNFRSF11A, TNFRSF11B, TNFRSF13B, TNFRSF17, TNFRSF18, TNFRSF1A, TNFRSF1B, TNFRSF25, TNFRSF4, TNFRSF6B, TNFRSF8, TNFRSF9, TNFSF10, TNFSF13, TNFSF14, TNFSF15, TNFSF18, TNFSF4, TNFSF8, TNFSF9, TNIP3, TNK2, TOMM40L, TONSL, TOP1MT, TOP2A, TOPBP1, TOX, TOX4, TP53I13, TP53INP1, TP53RK, TP53TG3B, TP63, TPBG, TPI1, TPK1, TPM1, TPM2, TPSAB1, TPSB2, TPST1, TPTE, TPX2, TRADD, TRAF1, TRAF2, TRAF3IP2, TRAF3IP3, TRAF4, TRAF5, TRAIP, TRANK1, TRAPPC1, TRAPPC5, TRAT1, TREM1, TREM2, TREML1, TREML2, TREML4, TRHDE, TRIB2, TRIM11, TRIM17, TRIM24, TRIM36, TRIM37, TRIM59, TRIM67, TRIM74, TRIM9, TRIP12, TRIP13, TRIT1, TRMO, TROAP, TRPM2, TRPM4, TRPM6, TRPM8, TRPS1, TRPV2, TRPV6, TSACC, TSC22D1, TSC22D3, TSGA13, TSHR, TSKS, TSLP, TSPAN15, TSPAN5, TSPAN7, TSSK1B, TSSK6, TTC38, TTC39A, TTC7B, TTK, TTLL4, TTYH3, TUBA3D, TUBA3E, TUBB, TUBB2B, TUBB3, TUBB4A, TUBB8, TUSC1, TUT7, TXK, TXNRD1, TXNRD2, TYK2, TYMP, TYMS, TYR, TYROBP, TYW2, UAP1L1, UBA1, UBA2, UBA52, UBASH3A, UBD, UBE2C, UBE2D2, UBE2F, UBE2L6, UBE2Q1, UBE2QL1, UBE2S, UBE2T, UBL3, UCHL1, UCKL1, UCN, UFSP1, UGT1A8, UGT2B17, UHRF1, ULBP1, ULBP2, ULK1, UMODL1, UNC13A, UNC5A, UNC5D, UNC79, UPK1B, UPK2, UPK3A, UQCC3, UQCRB, UQCRC1, UQCRFS1, USB1, USF1, USO1, USP18, USP26, USP32, USP35, USP40, USP9Y, UTP20, UTS2B, VAC14, VAMP2, VANGL2, VAPA, VASH1, VASH2, VASN, VCAM1, VCAN, VCX, VCX3A, VEGFA, VEGFB, VEPH1, VGLL1, VGLL3, VHLL, VILL, VIM, VIRMA, VLDLR, VMAC, VN1R1, VNN1, VNN2, VOPP1, VPREB3, VPS28, VSIG4, VSIR, VSTM2L, VTI1B, VWA5A, VWA5B1, VWA5B2, VWF, WARS1, WASF1, WASHC5, WDHD1, WDR48, WDR53, WDR76, WDR83, WDR86, WDR87, WDR91, WDR97, WFDC10A, WFDC5, WFIKKN1, WIPF1, WIPI2, WNT10B, WNT5B, WNT7A, WNT7B, WRAP73, WWP1, XBP1, XCL1, XCL2, XKR4, XKR7, XKRX, XPO6, XPOT, XPR1, XRCC2, XRCC3, XRCC6, XXYLT1, YAE1, YBX1, YBX2, YEATS2, YEATS4, YIF1B, YIPF2, YJEFN3, YME1L1, ZAP70, ZBP1, ZBTB10, ZBTB18, ZBTB32, ZBTB41, ZBTB8B, ZC3H3, ZC3H7A, ZC3HC1, ZCCHC12, ZCRB1, ZDHHC23, ZDHHC9, ZEB1, ZEB2, ZFP36L1, ZFP36L2, ZFP69B, ZFR2, ZFYVE1, ZGLP1, ZGRF1, ZIC1, ZIC2, ZIC3, ZIC4, ZIC5, ZMIZ2, ZNF117, ZNF135, ZNF165, ZNF205, ZNF213, ZNF217, ZNF22, ZNF222, ZNF239, ZNF280A, ZNF286A, ZNF292, ZNF30, ZNF320, ZNF322, ZNF324, ZNF395, ZNF432, ZNF439, ZNF442, ZNF443, ZNF467, ZNF468, ZNF469, ZNF48, ZNF488, ZNF492, ZNF521, ZNF528, ZNF541, ZNF552, ZNF560, ZNF563, ZNF587, ZNF600, ZNF609, ZNF629, ZNF668, ZNF681, ZNF692, ZNF695, ZNF703, ZNF707, ZNF710, ZNF716, ZNF747, ZNF789, ZNF878, ZNF90, ZNF91, ZNF92, ZNF99, ZP3, ZPBP2, ZSCAN10, ZSCAN5B
Column: 12957_2024_3588_MOESM1_ESM.xlsx-Sheet1-ZWINT

Genes (598): CBY2, PPP1R35, PPP1R3C, PPP4R3A, PPP4R3C, PQBP1, PRAC2, PRAME, PRAMEF4, PRAP1, PRC1, PRCP, PRDM13, PRDM4, PRELID3A, PRELP, PREP, PRF1, PRG2, PRIM1, PRKAG2, PRKCD, PRKCG, PRKCH, PRKCQ, PRKRIP1, PRLR, PRMT1, PROCA1, PRODH, PROK2, PROSER1, PRPF4, PRR11, PRR16, PRR19, PRR5, PRR5L, PRR7, PRRX1, PRRX2, PRSS21, PRSS23, PRSS41, PRSS50, PRX, PSAP, PSAT1, PSG2, PSKH1, PSMA6, PSMA7, PSMB4, PSMB8, PSMC3IP, PSMD2, PSMD3, PSMD4, PSME3, PSMG1, PSMG3, PSPC1, PSPH, PSPN, PSRC1, PSTPIP1, PTAFR, PTBP1, PTCHD4, PTCRA, PTDSS1, PTDSS2, PTGDR, PTGDR2, PTGDS, PTGER2, PTGER4, PTGFRN, PTGIR, PTGIS, PTGS1, PTGS2, PTH2R, PTPN11, PTPN20, PTPN6, PTPN7, PTPRB, PTPRC, PTPRCAP, PTPRG, PTPRJ, PTPRT, PTRH2, PTX4, PUF60, PUS1, PVRIG, PXK, PYCR1, PYCR3, PYDC1, PYHIN1, QDPR, QPCT, QPCTL, QRFPR, QRSL1, QTRT1, RAB11FIP1, RAB11FIP4, RAB15, RAB1A, RAB20, RAB27B, RAB30, RAB38, RAB39B, RAB3A, RAB3B, RAB3C, RAB40B, RAB42, RAB6B, RABEP2, RAC3, RACGAP1, RAD21, RAD51AP1, RAD54B, RAD54L, RAD9A, RADX, RAE1, RAI14, RALB, RALGAPA2, RALGPS2, RAMP2, RAMP3, RANBP1, RANBP17, RANGRF, RAP1GAP, RAPGEF6, RARA, RARRES2, RASA1, RASA3, RASA4, RASGRF2, RASGRP1, RASGRP2, RASGRP3, RASIP1, RASSF4, RASSF5, RAX, RBBP8NL, RBCK1, RBIS, RBM20, RBM3, RBM5, RBMS3, RBP1, RBP3, RBPJ, RBPJL, RCAN3, RCC1, RCC2, RCN3, RCOR2, RCOR3, RCSD1, RDM1, RDX, REC8, RECQL4, REG4, RELA, RELL2, RELN, REM2, REN, RENBP, REPS1, REPS2, RET, RETNLB, RETREG1, REXO2, RFC3, RFC4, RFC5, RFX6, RFXANK, RGCC, RGL2, RGL3, RGMB, RGPD5, RGS1, RGS11, RGS13, RGS16, RGS17, RGS2, RGS20, RGS3, RGS4, RHBDD3, RHBG, RHEBL1, RHOA, RHOB, RHOJ, RHOT2, RHOU, RHPN1, RIBC2, RILPL2, RIMS2, RIMS4, RIPOR2, RIPPLY3, RLBP1, RLN2, RMI2, RMND1, RNASE10, RNASE2, RNASE3, RNASE6, RNASEH2A, RNF113B, RNF125, RNF128, RNF141, RNF144B, RNF175, RNF183, RNF185, RNF19A, RNF207, RNF208, RNF43, RNFT2, RNPS1, ROBO4, ROMO1, ROPN1B, RPIA, RPL10L, RPL21, RPL39L, RPP21, RPP38, RPRML, RPS2, RPS21, RPS24, RPS26, RPS6KC1, RPS6KL1, RPS7, RPS9, RPUSD1, RRAGD, RRM1, RRM2, RRP12, RRP9, RSAD2, RSPH14, RSRC1, RTBDN, RTEL1, RTKN2, RTL1, RTL9, RTP2, RTTN, RUBCNL, RUNX2, RUNX3, RUVBL2, RXRG, RYR1, S100A1, S100A12, S100A4, S100A5, S100A9, S100B, S1PR1, S1PR5, SAC3D1, SACM1L, SAGE1, SAMD1, SAMD10, SAMSN1, SAPCD2, SARDH, SARS2, SASH3, SASS6, SAV1, SBDS, SBK1, SCAMP1, SCAMP3, SCAMP5, SCARA3, SCARB2, SCARF2, SCG2, SCG3, SCG5, SCGB1D2, SCGN, SCHIP1, SCIN, SCN3A, SCN9A, SCNM1, SCNN1A, SCNN1D, SCRT1, SCUBE2, SCX, SDCBP, SDK1, SEC14L1, SEC31B, SEC61G, SELE, SELL, SELP, SELPLG, SEM1, SEMA3A, SEMA3B, SEMA3F, SEMA4A, SEMA6B, SEPTIN5, SEPTIN8, SERGEF, SERHL2, SERINC1, SERINC3, SERINC4, SERPINA1, SERPINA3, SERPINE2, SERPINF1, SERPINI1, SERTAD2, SESN3, SET, SETD7, SETDB1, SETMAR, SEZ6L, SEZ6L2, SF1, SF3B4, SFN, SFXN1, SFXN3, SGCB, SGK3, SGMS1, SGO1, SGO2, SGPL1, SGSM1, SH2B1, SH2D1A, SH2D1B, SH3D19, SH3KBP1, SH3RF1, SH3TC2, SHANK3, SHARPIN, SHC1, SHCBP1, SHE, SHISA7, SHLD1, SHOC1, SHOX2, SHROOM4, SIAH1, SIGLEC1, SIGLEC10, SIGLEC14, SIGLEC15, SIGLEC5, SIGLEC6, SIGLEC8, SIGLEC9, SIK1, SIRPA, SIRPB1, SIRPG, SIT1, SIX1, SIX3, SIX4, SKA1, SKA3, SKAP1, SKAP2, SKP1, SKP2, SLA, SLAMF1, SLAMF8, SLAMF9, SLBP, SLC11A1, SLC12A1, SLC12A2, SLC12A5, SLC12A6, SLC12A8, SLC15A2, SLC15A3, SLC15A4, SLC16A11, SLC16A14, SLC16A3, SLC16A6, SLC16A7, SLC16A8, SLC17A5, SLC17A9, SLC18A2, SLC1A3, SLC1A7, SLC22A15, SLC22A4, SLC24A2, SLC24A3, SLC24A5, SLC25A21, SLC25A35, SLC25A37, SLC25A40, SLC25A52, SLC25A6, SLC26A2, SLC26A5, SLC26A6, SLC26A8, SLC27A6, SLC29A1, SLC29A2, SLC29A3, SLC29A4, SLC2A1, SLC2A6, SLC30A3, SLC30A5, SLC30A8, SLC31A2, SLC35B3, SLC35D3, SLC35E3, SLC35G6, SLC38A1, SLC38A8, SLC39A14, SLC39A6, SLC44A2, SLC44A5, SLC45A2, SLC45A3, SLC4A8, SLC52A2, SLC6A3, SLC6A4, SLC7A10, SLC7A11, SLC7A5, SLC7A6, SLC7A7, SLC7A8, SLC9A5, SLC9C1, SLCO1C1, SLCO2A1, SLCO2B1, SLCO4C1, SLCO5A1, SLF1, SLFN13, SLIT1, SLITRK1, SLITRK6, SMAD1, SMAD2, SMAD4, SMC1B, SMC2, SMC4, SMC5, SMCO3, SMG1, SMG5, SMIM10L2A, SMIM10L2B, SMN1, SMPD3, SMPDL3B, SMS, SMYD2, SNAP47, SNCA, SNCG, SNF8, SNN, SNORC, SNRNP25, SNRNP40, SNRPA1, SNRPC, SNRPD1, SNRPE, SNRPN, SNTG1, SNURF, SNX13, SNX22, SNX24, SNX31, SNX9, SOCS1, SOD1, SORBS2, SORCS3, SORL1, SOSTDC1, SOX10, SOX11, SOX12, SOX17, SOX18, SOX2, SOX30, SOX5, SOX7, SOX9, SP140, SP6, SP7, SPAG4, SPATA12, SPATA25, SPATA9, SPC24, SPC25, SPCS3, SPDEF, SPDYA, SPDYC, SPDYE6, SPDYE8, SPG21, SPIB, SPINDOC, SPINK1, SPIRE1, SPN, SPOCK1, SPOCK2, SPON1, SPON2, SPP1, SPRY2, SPRY3, SPSB4, SPTAN1, SPTSSB, SPX, SQSTM1, SRA1, SRC, SRCIN1, SRD5A3, SRGN, SRL, SRMS
Column: 12957_2024_3588_MOESM1_ESM.xlsx-Sheet1-SRPK1

Genes (595): MIF, MIF4GD, MINPP1, MIPEP, MIS18A, MITF, MKI67, MKRN3, MLANA, MLPH, MMD, MME, MMEL1, MMP12, MMP15, MMP16, MMP2, MMP24, MMP25, MMP9, MMRN1, MMRN2, MMS22L, MND1, MNDA, MOB1B, MOCOS, MOCS3, MON1B, MPC2, MPG, MPL, MPO, MPP1, MPV17, MPV17L2, MPZL1, MRC1, MRC2, MRGBP, MRGPRE, MROH7, MRPL24, MRPL4, MRPL47, MRPL52, MRPL55, MRPS17, MRPS21, MRPS30, MS4A1, MS4A2, MS4A3, MS4A4A, MS4A6A, MS4A7, MSANTD3, MSC, MSH4, MSH5, MSI1, MSL1, MSMP, MSR1, MSRB1, MTBP, MTCP1, MTERF3, MTFR2, MTHFD1L, MTHFD2, MTMR7, MTNR1B, MTSS2, MTUS1, MTX1, MUC20, MX1, MX2, MXD1, MXD3, MXRA8, MYB, MYBL1, MYBL2, MYBPC3, MYBPHL, MYC, MYCBP, MYCL, MYCN, MYCT1, MYEOV, MYH4, MYH7B, MYL9, MYO10, MYO15B, MYO1F, MYO1G, MYO1H, MYO3A, MYO7A, MYPOP, MYRIP, MYT1, MZB1, MZT1, MZT2A, NAA10, NAA20, NAA38, NAAA, NAALADL1, NAALADL2, NAB1, NACC1, NADSYN1, NANOS3, NARF, NAT1, NAT10, NATD1, NAV1, NAV3, NAXE, NBPF15, NBPF4, NBPF6, NCALD, NCAM2, NCAPD2, NCAPG, NCAPG2, NCAPH, NCBP2, NCF1, NCF2, NCKAP1L, NCOA4, NCR1, NCR3, NDC80, NDFIP2, NDRG1, NDUFA12, NDUFA6, NDUFA7, NDUFA8, NDUFAF6, NDUFB9, NDUFS6, NDUFS8, NECTIN2, NECTIN3, NEDD4L, NEFL, NEIL3, NEK2, NEK3, NEK5, NELFCD, NEMP2, NETO2, NEU1, NEURL2, NEUROD1, NEUROD2, NF2, NFAT5, NFATC1, NFATC2IP, NFATC3, NFATC4, NFE2, NFE2L2, NFE2L3, NFKBIA, NHLH1, NHLRC1, NHSL2, NIBAN3, NID2, NINJ1, NIPSNAP3A, NIPSNAP3B, NKAIN2, NKAIN3, NKD1, NKG7, NLGN1, NLRP11, NLRP12, NLRP2, NLRP3, NLRP8, NMB, NMBR, NME3, NME8, NMRAL1, NMUR2, NNT, NOD2, NODAL, NOL11, NOL3, NOL4, NOL7, NOMO2, NOMO3, NOP10, NOP58, NOS2, NOS3, NOTUM, NOX1, NOX3, NOX4, NOXA1, NOXO1, NPAS1, NPAS3, NPB, NPDC1, NPEPL1, NPFFR1, NPIPB15, NPIPB3, NPL, NPPA, NPR1, NPTX2, NQO1, NR0B1, NR2C2AP, NR2E1, NR2E3, NR2F6, NR4A2, NR4A3, NR5A1, NRBP2, NRG1, NRG2, NRG4, NRIP3, NRP2, NRTN, NRXN3, NSD3, NSMCE1, NSMCE2, NSMF, NSUN5, NSUN7, NT5C1B, NT5DC2, NT5DC3, NT5M, NTN1, NTN3, NTRK1, NTS, NUCB2, NUDCD1, NUDT1, NUDT16, NUDT8, NUDT9, NUF2, NUP107, NUP155, NUP210, NUP210L, NUP37, NUP85, NUSAP1, NUTM1, NVL, NXF2, NXPH4, OAS1, OAS2, OAS3, OCIAD2, OCSTAMP, ODC1, OFD1, OGA, OGDHL, OGT, OIP5, OLFML2B, OLFML3, OLIG1, OLR1, ONECUT2, OPA1, OPCML, OPRD1, OR1J2, OR1J4, OR1L8, OR2B6, OR51E1, OR52I1, OR5B12, OR6B2, ORC1, ORC6, ORM1, OSBP2, OSBPL10, OSBPL1A, OSBPL3, OSER1, OSM, OTP, OTUD7A, OTX2, OXCT1, OXGR1, P2RX1, P2RX5, P2RY10, P2RY13, P2RY14, P2RY2, P4HA1, P4HB, PABPC1, PABPC1L, PABPC1L2A, PABPC1L2B, PACRG, PACSIN1, PADI3, PADI4, PAFAH1B3, PAK5, PALLD, PALMD, PAM, PAMR1, PANX2, PAPSS2, PAQR4, PAQR5, PAQR6, PARK7, PARPBP, PARVA, PARVB, PASK, PAX3, PAX5, PAX6, PAX7, PAXX, PBK, PBRM1, PBX3, PBX4, PBXIP1, PCDH18, PCDH19, PCDHA1, PCDHA11, PCDHA2, PCDHA4, PCDHA5, PCDHA7, PCDHA8, PCDHB11, PCDHB16, PCDHB2, PCDHB3, PCDHB5, PCDHB8, PCDHGA8, PCDHGB1, PCDHGC4, PCGF1, PCGF2, PCLAF, PCM1, PCNA, PCNX1, PCNX2, PCNX4, PCOLCE, PCOLCE2, PCP2, PCSK2, PCSK5, PCSK9, PDCD1, PDCD1LG2, PDCD2L, PDCD5, PDE1C, PDE2A, PDE4B, PDE6C, PDE7B, PDF, PDGFA, PDGFRA, PDGFRB, PDGFRL, PDIA4, PDK1, PDK3, PDLIM4, PDP1, PDPN, PDRG1, PDX1, PDXK, PDZD11, PEAR1, PECAM1, PEG10, PELO, PEX10, PEX5L, PF4, PFDN2, PFKFB4, PFKM, PFKP, PFN2, PGAM4, PGC, PGF, PGGHG, PGK2, PGLYRP1, PGP, PGPEP1L, PHC3, PHEX, PHF24, PHF7, PHKA1, PHLDA1, PHOSPHO1, PHRF1, PHYHIPL, PI3, PIAS3, PICALM, PIEZO1, PIF1, PIGL, PIGO, PIGU, PIGX, PIK3CD, PIK3IP1, PIK3R2, PIK3R3, PILRA, PILRB, PIM2, PIM3, PIMREG, PIP4P1, PIP5K1A, PIP5KL1, PIR, PISD, PIWIL2, PIWIL3, PIWIL4, PJA2, PJVK, PKD2L2, PKM, PKMYT1, PKP4, PLA1A, PLA2G2D, PLA2G4A, PLA2G4C, PLA2G4F, PLA2G7, PLAC8L1, PLAC9, PLAG1, PLAGL2, PLAU, PLAUR, PLBD1, PLCB4, PLCG2, PLCH2, PLCL2, PLD4, PLD5, PLEK, PLEK2, PLEKHA4, PLEKHB1, PLEKHB2, PLEKHF1, PLEKHF2, PLEKHG3, PLEKHG4, PLEKHH2, PLEKHO2, PLIN2, PLIN5, PLK1, PLK4, PLLP, PLOD3, PLP1, PLPP2, PLPP5, PLSCR1, PLVAP, PLXNA1, PLXNA2, PLXNA3, PLXNC1, PM20D1, PMCH, PMEL, PMEPA1, PMFBP1, PMPCB, PNCK, PNKP, PNLDC1, PNMA2, PNMA3, PNOC, PNPLA6, PNPLA7, PNPLA8, POC1A, POC1B, PODN, PODXL, PODXL2, POFUT1, POGK, POGLUT2, POLA2, POLD1, POLE2, POLN, POLQ, POLR2H, POLR2I, POLR2J2, POLR3K, POMP, POP4, POP5, POU2AF1, POU2F2, POU3F2, POU4F1, POU4F3, POU5F1B, POU6F2, PPA1, PPARG, PPARGC1A, PPAT, PPBP, PPEF1, PPFIA1, PPFIA2, PPFIA4, PPFIBP1, PPFIBP2, PPIA, PPIAL4C, PPIAL4G, PPIB, PPM1B, PPM1E, PPM1F, PPM1H, PPM1J, PPM1L, PPM1N, PPP1CC, PPP1R14B, PPP1R16A, PPP1R16B
Column: 12957_2024_3588_MOESM1_ESM.xlsx-Sheet1-PPP1R2

Genes (596): CFAP92, ELAPOR1, ELAPOR2, H2AC20, H2AC25, H2BC26, H3C13, H3C14, H4C11, H4C16, H4C2, H4C3, H4C4, H4C5, H4C8, H4C9, HIVEP2, HJURP, HK3, HLA-A, HLA-B, HLA-C, HLA-DMA, HLA-DMB, HLA-DOB, HLA-DPA1, HLA-DPB1, HLA-DQA1, HLA-DQA2, HLA-DQB1, HLA-DRA, HLA-DRB1, HLA-G, HMG20B, HMGA1, HMGB2, HMGB3, HMMR, HMSD, HNF1B, HNMT, HNRNPD, HNRNPH1, HNRNPLL, HNRNPM, HOMER2, HORMAD1, HOXA1, HOXA2, HOXA3, HOXA4, HOXA9, HOXB13, HOXB5, HOXB9, HOXC12, HOXC13, HOXD1, HPCA, HPDL, HPGD, HPGDS, HPS4, HPSE, HRH1, HRH2, HRH4, HRK, HS3ST2, HS6ST3, HSD11B1, HSD11B2, HSD17B11, HSD17B3, HSF2BP, HSF4, HSPA1A, HSPA1B, HSPA4, HSPA6, HSPB1, HSPB6, HSPB7, HSPBP1, HSPD1, HSPG2, HTR2B, HTR2C, HUNK, HUS1B, HVCN1, HYAL2, HYAL3, HYDIN, HYLS1, IARS1, IBSP, ICA1, ICAM2, ICAM3, ICOS, ICOSLG, ID1, ID3, IDH3A, IDO1, IFI16, IFI30, IFI35, IFI44, IFI44L, IFI6, IFIH1, IFIT1, IFIT2, IFIT3, IFIT5, IFITM2, IFNA10, IFNG, IFRD1, IGDCC3, IGF1, IGF1R, IGF2, IGF2BP1, IGF2BP2, IGF2BP3, IGFBP3, IGFBP5, IGFBP6, IGFLR1, IGHMBP2, IGLL5, IGLON5, IGSF6, IGSF8, IKBIP, IKBKG, IKZF1, IL10RB, IL12A, IL12B, IL12RB2, IL16, IL17A, IL17REL, IL18, IL18R1, IL18RAP, IL1A, IL1B, IL1RAPL1, IL1RN, IL21, IL21R, IL22, IL26, IL2RA, IL2RB, IL3, IL32, IL33R, IL34, IL37, IL3RA, IL4, IL4I1, IL4R, IL5, IL5RA, IL6ST, IL7, IL7R, IL9, IL9R, ILF2, IMP3, IMPDH1, IMPDH2, IMPG1, INA, ING3, INKA2, INO80C, INPP4B, INPP5F, INPPL1, INSM1, INSR, INSYN1, INSYN2A, INTS4, INTS7, INTS8, IPCEF1, IPO11, IQCB1, IQGAP3, IRAG2, IRAK3, IRF1, IRF4, IRF7, IRF8, IRF9, IRGC, IRX3, IRX5, IRX6, ISCU, ISG15, ISG20, ISL2, ISLR, ISM2, ITGA11, ITGA2B, ITGA4, ITGA9, ITGAL, ITGAM, ITGAX, ITGB1, ITGB2, ITGB4, ITGB7, ITGB8, ITIH2, ITIH6, ITK, ITM2A, ITPRIPL2, IZUMO2, JAG1, JAG2, JCHAIN, JMJD4, JPH3, JTB, JUP, KANK2, KAT6A, KAT6B, KATNAL2, KAZALD1, KBTBD11, KBTBD12, KCNA3, KCNB2, KCNE3, KCNF1, KCNG1, KCNG2, KCNG3, KCNH1, KCNH2, KCNH8, KCNIP1, KCNJ11, KCNJ15, KCNJ3, KCNK5, KCNK9, KCNMB4, KCNN1, KCNN2, KCNQ3, KCNT2, KCNU1, KCNV1, KCP, KCTD19, KCTD6, KDM1A, KDM4C, KDM6B, KDR, KEL, KHDC1L, KHDC4, KIAA0319, KIAA1328, KIAA1549L, KIF11, KIF13A, KIF13B, KIF14, KIF15, KIF18A, KIF18B, KIF1A, KIF20A, KIF21A, KIF23, KIF24, KIF26B, KIF2C, KIF3C, KIF4A, KIF4B, KIFC1, KIFC2, KIR2DL1, KIR2DL3, KIR2DL4, KIR3DL1, KIR3DL2, KIRREL1, KIRREL3, KISS1, KISS1R, KIT, KLF1, KLF12, KLF5, KLF9, KLHDC2, KLHDC4, KLHL14, KLHL17, KLHL21, KLHL26, KLHL3, KLHL35, KLHL4, KLHL7, KLK1, KLK15, KLK2, KLK5, KLRB1, KLRC1, KLRC3, KLRC4, KLRC4-KLRK1, KLRD1, KLRF1, KLRG1, KLRK1, KMT2A, KNL1, KNOP1, KNTC1, KPNA2, KPNA7, KRABD3, KREMEN2, KRT23, KRT74, KRT80, KRTAP1-5, KRTCAP2, KSR1, KYNU, L1CAM, LACTB2, LAG3, LAGE3, LAIR1, LAIR2, LAMA5, LAMB1, LAMB4, LAMC1, LAMP2, LAMP3, LAMP5, LAMTOR2, LAP3, LAPTM4B, LAPTM5, LARS2, LAT, LBH, LBR, LCE1B, LCE1C, LCK, LCN10, LCN12, LCORL, LCP2, LCT, LCTL, LDB2, LDB3, LDHA, LDLRAD3, LEF1, LEPROTL1, LFNG, LGALS1, LGALS9, LGMN, LGSN, LHCGR, LHFPL4, LHX9, LIG1, LILRA1, LILRA2, LILRA4, LILRA5, LILRA6, LILRB2, LILRB4, LILRB5, LIMA1, LIME1, LIMK1, LIMS1, LIMS3, LIN28A, LIN28B, LIN7A, LIN9, LINGO1, LINGO3, LIPA, LITAF, LKAAEAR1, LMAN2, LMAN2L, LMF2, LMNB1, LMNB2, LNP1, LONRF1, LOX, LOXL4, LPAR1, LPAR2, LPAR5, LPGAT1, LPIN3, LRCH4, LRFN1, LRFN4, LRFN5, LRG1, LRGUK, LRIG1, LRIT3, LRP1, LRP4, LRP8, LRRC14B, LRRC25, LRRC26, LRRC4, LRRC42, LRRC45, LRRC52, LRRC56, LRRIQ4, LRRN1, LRRN3, LRRN4CL, LRRTM1, LSG1, LSM1, LSM2, LSM4, LSM7, LSP1, LST1, LTA, LTB, LTBP2, LTC4S, LTK, LTO1, LUC7L3, LUM, LUZP2, LY6G5C, LY86, LY9, LY96, LYG1, LYG2, LYPD6B, LYST, LYVE1, LYZ, M1AP, MAB21L3, MACC1, MAD2L1, MAD2L2, MAFA, MAFB, MAGEA10, MAGEA11, MAGEA12, MAGEA2, MAGEA3, MAGEA6, MAGEC1, MAGEC2, MAGEC3, MAGED1, MAGED2, MAGED4, MAGOHB, MAJIN, MAK, MAL, MALL, MAN1A1, MAN1B1, MANEA, MANEAL, MAOB, MAP3K1, MAP3K13, MAP4K1, MAP4K2, MAP7D2, MAP9, MAPK15, MAPK7, MAPK8IP1, MAPK8IP2, MAPRE3, MARCKSL1, MARCO, MASP1, MAST1, MASTL, MATN2, MB, MBL2, MBLAC1, MBOAT7, MBP, MC1R, MCCC2, MCF2L2, MCM10, MCM2, MCM3, MCM3AP, MCM4, MCM5, MCM6, MCM7, MCM8, MCOLN3, MDGA2, MDH1, MDK, MDM2, ME1, ME3, MED1, MED10, MED12L, MED13, MED7, MEF2C, MEFV, MEGF8, MEGF9, MEIOC, MELK, MELTF, MEP1A, MESP1, MESP2, MEST, MET, METRNL, METTL21A, METTL26, METTL27, METTL9, MEX3A, MFAP3L, MFAP4, MFAP5, MFGE8, MFSD2B, MGAM, MGAT5B, MGST1, MIA, MICAL2, MICAL3, MICB, MICOS13, NTMT2, SLC33A2, SLC60A2, SLC75A1
Column: 12957_2024_3588_MOESM1_ESM.xlsx-Sheet1-MIEN1

Paper: PMC11603896 (part 1 of 2)
